Paper: PMC12060532
Source: Rummagene, which extracts columns of genes from supplementary tables. Genes are given as human symbols even where the study used another organism, and not in the table's order.

Column: 13023_2025_Article_3732.nxml-Table_3-Genes
Genes (18): AP3B2 AP4S1 EPG5 GCDH HEXA HEXB IGHMBP2 MMACHC MOCS1 PDHX PET100 QDPR SGSH SUCLA2 SURF1 TPM2 TTC19 WDR73

Column: 13023_2025_Article_3732.nxml-Table_4-Genes
Genes (9): DPAGT1 GAMT GCDH GNPTAB MOCS1 NPC1 PNPO POLR3B RYR1
